Gene lists read by software from the paper's tables and supplementary files (Rummagene). Names were converted to human gene symbols, whatever the organism studied; row order is not kept.

Genes (122): NPAS4, NUB1, DYNLRB1, EIF1B, FAU, CNDP1, GPRIN2, ZNF616, RBFOX3, GZF1, PFDN6, TCOF1, CARMIL1, SCN1B, DLL4, TMEM59L, CSNK1G2, INPP5F, CLU, CDK12, ALOXE3, ASPNAT, RPS5, SYK, KATNAL1, FBXL19, BLCAP, MEF2C, MDH1, KDM3A, FSCN1, NDRG3, KCND3, CD320, FOS, DYNLT2, RALGDS, AK4, RPL37A, ZEB2, INVS, THADA, APOM, MBP, ASB13, VPS52, LNP1, RC3H1, FUS, PMVK, KLHDC8B, TOMM20L, COX10, ITPRID2, PPT1, CACYBP, C8orf33, THTPA, RPS16, JUNB, ATP5F1B, AGL, NGEF, NEFL, SEC14L1, PRKG1, SLC30A6, HMG20B, THRA, SP5, DDIT4, SEC61G, PRNP, NCKIPSD, ACTA2, MDH1B, IFNAR1, CDC20B, BMP4, AQP10, PLAC8, UGP2, DMAC2, NDRG2, SYT2, FOXH1, REEP5, CHRM2, MTFR1, MIS12, CALU, PEX5, ACAP2, PURA, DERL3, TSPAN10, JMJD6, CKS2, PRDX2, TRIM37, MAFB, PDE3A, ATF3, ABHD12, KLC2, PSMC3IP, MAP1LC3B, SERBP1, EFTUD2, STIP1, CORO2B, MMAB, HARS2, AKAP12, RPL27, STRADA, HSP90AB1, SEMA7A, RPLP0, ALDOA, PFDN2, DUSP5
Column: 12920_2016_229_MOESM1_ESM.xlsx-methylation_over_under-Methylation_gene_name

Genes (1819): ALG1, UBR5, LNPK, TAF3, LRCH1, PEPD, RALGAPB, SPRYD7, CCT6B, NSD3, ARL16, AIRIM, ILDR2, OLFM2, KIF2A, USP16, POU3F2, DMXL1, TSEN34, PSD2, NCKIPSD, NCEH1, DCTN6, SP8, BMP4, NKX2-6, TIMM50, EFR3A, TTC38, PHETA1, SUGT1, ATG7, ACTA2, FCHO2, STXBP1, COX14, POLR1C, EXOC6, KLHDC9, CDK5RAP3, RAMP1, NDUFAF5, MRPS31, NRP1, LMX1B, RCC1, RTTN, WASHC3, TMEM217, FAM20B, GPRIN2, URB2, SLC6A5, CORO1C, ASNS, ZBTB20, SLC7A7, UTP6, CACNA1C, TEX9, SRCIN1, CENPW, ULBP3, MTMR6, MED13, ZBTB37, B3GALNT1, MICB, MGME1, UBOX5, CRTAP, LGALS8, POM121, MNT, CHD1L, ZNF44, RSPO3, KCTD1, PLEKHO1, CDADC1, KCNT2, ZFAT, MAN1A1, NOL4, MAP3K10, TMEM59L, SDR39U1, LRRC3B, DSP, ZNF616, EFNB2, SEC14L1, KLF10, PLEKHG5, IRX5, KCND2, MGAT4B, ZDHHC16, GRIN2A, TROAP, VPS36, POLR3F, DOLPP1, AMFR, BARX1, CDK12, STIP1, WBP4, CHP1, ABCA7, ZNF821, DIS3L2, CHSY1, CKAP2, IRF2BPL, SLC39A14, WDR19, SLC16A1, LNPEP, CLINT1, CEMP1, ERMP1, BCL6, WNT7A, UTS2B, RP9, MAN2A1, NIPSNAP2, CDK6, SLC1A4, SOBP, ELOA, MYNN, MEF2C, EIF3G, ELOF1, S100P, AIDA, DPP6, PLAC8, B3GAT1, ACHE, NOTCH4, NPPC, SLC7A2, FHOD1, RAB2B, BATF3, ASB13, CTSB, MTFR1, NTNG1, HEXIM1, CCNK, ENHO, AP1AR, MLF1, ADARB2, AP5M1, ZNF488, BASP1, UGP2, RCOR3, TCHP, RAB6B, EIF4EBP1, ABCB9, GNB2, TBCCD1, SRI, NAA20, VGLL4, TMEM268, RMDN1, SAR1B, IDI1, H2AC15, RHOG, PTPRA, PARK7, C17orf67, DPH2, ZSWIM5, HBS1L, PRKAB2, WDR26, MANF, BRSK2, ATXN7L3, DDX11, CCDC186, HDAC4, CBR4, SIX6, AP1G1, LEMD3, GSTZ1, PMF1-BGLAP, CEP135, MAB21L3, FXN, OSER1, IDUA, PDCD11, PIN1, RUFY4, RASA1, DDAH2, B3GAT2, PARP6, LRPPRC, E2F3, DLGAP2, MKLN1, RHBDD1, FSCN1, RILPL2, MACROH2A1, HSP90AB1, CADPS2, LPAR2, SUGP1, CLK2, TMEM68, HPSE, GPATCH2L, CREB3L1, DPAGT1, RMND5A, SMNDC1, LMO2, ZBTB16, MSANTD3, NME9, RSPO2, SLC25A30, TATDN1, ANKRD10, ZNF500, UBAP2, DBNL, ERGIC2, HPCAL4, MME, DMAC1, MRTO4, SELENOO, HSP90B1, ZNF579, VAX2, IPO9, KCND3, TPR, KLF6, NR3C1, MDGA1, SPIRE1, ALDH1B1, NSMAF, P2RX6, MLEC, B4GAT1, RABGEF1, PHYHIPL, SRM, LRP11, SNRPA, GDF6, PJA2, SCTR, ZNF672, IER5, RRAGC, RBPMS2, PTDSS2, RBL1, CRKL, NDUFAF7, ANKRD37, VPS13B, COA6, BMPER, EIF3M, UBE2E3, CHRNB2, BCAR1, AVL9, CD320, TRMT5, DDIT4, KMT2C, MRPS2, NPRL2, TCP1, IRS1, IRX3, ZNF816-ZNF321P, TPRN, MRPL50, NUB1, UTP23, THAP7, HSPA9, HAT1, SSU72, DLST, ATP6V0E2, POLM, BACH1, TOM1, ASCC3, ARPC5, HDIP1, CAPRIN1, CYP51A1, CA7, C12orf43, SYDE2, FER, DNAJC6, ATP5F1B, BMP7, MAN2B2, OXR1, TMEM9, SLAIN1, DAPK1, BLM, MSRA, L3MBTL3, CHD1, CLPTM1L, MRPL32, MYCN, NRP2, NGEF, ERAP1, SLC30A6, PRRT3, MICU2, NADSYN1, MCRS1, RALB, KLHL9, AKAP8L, EIF3L, STMND1, PPA1, EMC7, PRKG1, TMEM43, XIRP2, ALOXE3, RALA, RAPGEF6, CNDP1, KLLN, ADAMTS3, LMBRD1, COP1, MIGA2, ESRP2, ZNF790, CACTIN, STYK1, NWD2, NPR1, ELAVL3, MIS12, CNRIP1, RAB11A, HOXB13, FUS, EIF2B5, RGS17, SKOR1, MALT1, MVD, PRKCB, SIRT3, CEP350, PMAIP1, COQ7, DENR, DDX60L, ERAL1, MIEF2, ADRB1, MATN1, EDRF1, TXNDC16, RIPPLY2, CALM1, PPP1R7, SHROOM1, ZNF410, AGBL5, TRPC3, PRNP, EXD2, DKK2, FBXO45, LSM1, C19orf81, FSTL5, RPL27, MGST3, DLD, INO80, CCDC77, MTHFD1, UBE4B, EVX2, PDE10A, RAB29, SMAD4, VPS18, ZNF845, PPIP5K2, HSD11B2, SERTAD2, LZTR1, RERG, SPATA7, TRMT10A, TSR1, MED27, ARHGEF3, CHSY3, EHD1, ZFP64, RASL10B, FXR1, FARSA, WNT7B, CA13, MED23, ADAR, NDUFA8, IDE, HOXC12, ASB1, ASF1B, DAG1, DTYMK, AIG1, NPM2, F13A1, PCSK2, KCNH3, OPCML, TEX2, HK2, MYO1E, HS6ST1, TRIM37, ZBTB17, KPNA4, ADAM19, KLC4, MBOAT7, KCNN2, CNST, ZFP36L1, TENM3, FOSL2, OPA1, GIN1, SIRT5, ZNF846, RNF141, DCAF6, DIMT1, WDFY1, RAET1L, RIPOR2, GIT2, GNL1, ACACA, BHLHE22, NRG1, COPB2, RNF139, GZF1, GATAD2B, BRPF3, HHEX, KLC2, CMC2, ARHGAP39, XPO7, PTH2R, EIF3J, ISCU, MYCBPAP, ASTN1, SLC39A1, ACTL6B, SLC4A1AP, PIP4K2B, IBTK, MTRF1L, CHEK2, MACROH2A2, COX20, SUMO1, ZNF398, MIA3, CLEC4G, PTPRD, STAM2, PEDS1-UBE2V1, BARHL1, ARL6, SND1, RAB11FIP4, NDOR1, DCAF10, DENND5B, EFTUD2, SEC61A1, LIN54, KCNJ6, CYB561D2, NXPH3, PRICKLE1, ZNF248, NECAB1, KANSL3, MSX1, C8orf33, PARP4, GGH, ACVR1C, PARVB, NCAPH, FBXL13, MEX3B, CALU, MEAF6, SERBP1, HILPDA, GABPB1, FBXL19, CGRRF1, ANKZF1, INAFM1, RHOC, GCH1, AKAP12, PLCB1, REXO2, CYB5A, ITGA2, PIGT, CFAP221, ZNF521, EPAS1, RBM48, FN3K, ASAP2, TYSND1, SLC7A6OS, NXPE3, IGFBP2, ABCG2, CXCL3, ALKBH6, CD164, PLCL1, PCGF1, CUX1, UCK2, JUP, OSBPL3, KIAA0319, CFAP69, KIF9, OLIG2, ZFYVE16, TMEM161B, ZSCAN25, TOP2B, XBP1, KHDC1, MIDN, PEX39, CASKIN2, PHACTR3, TXNDC15, ZNF69, KLK10, SERINC3, SLC6A17, TTC17, CD2AP, GOT2, SP5, MAGI3, DIPK1A, NUP160, TSGA13, LRRC58, INKA1, SRSF1, DDRGK1, ITPR1, PCNP, ZNF184, ENOPH1, CFAP210, HES1, TAFA2, ARID5A, NKAIN2, CCDC126, MBP, NPAS4, C2, TEFM, ANKHD1-EIF4EBP3, TMEM14B, STAMBPL1, PDGFRL, KAT6A, TTC23L, MIS18A, PTPRN2, SEMA5B, SYT17, PRIMA1, MFSD8, DPY19L4, EXOC3L1, IRX4, AK9, ING1, VAC14, ZNF335, LRRC41, ACOT7, DHFR2, NR2F2, RFC2, PTK2B, AGL, CAPNS1, CLPX, GK5, ALOX5, NFIA, ATAD1, MMAB, R3HDM2, HIGD1A, PIGK, CCDC85C, ARL5A, DUSP4, KIZ, MRPS18B, RAB23, FRS3, MRPS23, PRICKLE4, RXRG, SRP72, CLTB, CCNE2, ZEB2, TAPBP, FANCG, RPAIN, UPF2, CDO1, RFX3, ACAP2, PFDN6, RBBP8, STK32C, ZNF575, VSIG10, PPM1H, ACTL6A, GPS2, HLA-G, TANC2, FOXRED1, FASN, PROC, MAPKAPK5, LCORL, PEX6, ACSS3, PSMC3IP, CSMD2, PRR7, COX5B, EPB41L4B, SYK, HRK, GPX7, PRMT3, DDIT3, SOX5, FEZ2, CUTA, WDR46, ZNF441, NOLC1, RNPC3, MAF1, IDH2, UBE2I, NDUFC2-KCTD14, PRORP, TAP1, USP1, GPR158, XPO1, GJB3, TIPRL, GFI1, GGCX, SFPQ, ALX3, LNP1, MTIF3, RNF130, SEC61G, RTN4, IFNAR1, DHTKD1, MAFB, KDM3A, FUT8, APOM, ZNF763, ANKRD13C, DCAF12, HIVEP2, MAPKAPK3, RABL6, PPT1, SPRY4, ARMH4, MRPL30, RPL26L1, POLA2, PDGFA, PRMT2, VIRMA, MED31, GPANK1, GNB1, SRPK2, NDUFV1, ACBD6, RPRD2, VAV3, ALS2, TMEM92, CEMIP2, CELF4, TRIB2, PCIF1, BHLHE41, GNE, NCBP2, ZC3H10, POFUT4, GAS1, BACE2, CWC15, TMEM126A, ATG4D, CFAP144, BCCIP, NKX2-3, KCNAB3, NDUFA10, RPL19, NAA30, CLN3, CEP44, ZNHIT1, ORMDL3, NPHP4, FPGS, TMOD3, GNAS, NYAP1, RBPJ, UBE2Q2, NAPG, STIL, UPK3A, ZNF8, NTNG2, GRB2, EPG5, HOXA1, NR5A2, XXYLT1, TBX2, SASS6, TBL2, RABIF, BRMS1, NT5M, MRTFB, HLA-E, XPNPEP1, ADAM17, TRIM8, JMJD6, AXDND1, LRRC40, DERL1, GPRC5A, PPP1R18, FITM2, ZKSCAN7, CDH13, DYNC2I1, SCN1B, SUPT5H, ZNHIT3, MAD2L1, HMGCS1, CEP63, KCTD16, GHITM, OTP, DAAM1, GLB1, BUB1B, UBE2N, PPIL4, ABHD5, RALGDS, DYNLRB1, TMED4, KCNK2, ZBTB46, MAPRE2, ZBTB49, INPP5E, MRPL44, MAGOHB, IPO5, IGSF21, ZNF576, TSNARE1, ZC3H7B, YWHAG, MRM1, HPS4, COLGALT2, TSPAN10, ATOH8, SLC39A11, PFDN5, KIN, COQ10B, GFRA3, GNA14, ZNF774, PTPRS, LRIG3, EIF1B, PDCD4, SFN, PARP8, PFKFB3, POU2AF3, EDNRB, SUV39H2, SHPRH, ANKDD1A, AKAP10, TMEM53, CKS2, ZNF776, CYRIB, CHD9, STAU2, DERL3, RC3H1, TUT4, SLC26A2, ASPNAT, NENF, BBS7, SDE2, SPOPL, RNF114, RPS16, MMP16, RPTOR, FOXG1, ERLIN1, CEP57L1, MLX, LRRC3, PURA, FSAF1, FOS, MDGA2, FAM161A, SDC2, EIF3E, TYK2, TSKU, PARP16, CDK4, ADAMTS15, NOP14, WDR81, UQCC3, DACT3, RPL37A, LMO7, SUCLG1, MAP3K7, SPICE1, DLL4, DROSHA, VIPAS39, NOPCHAP1, RMDN2, SLC46A3, SLC35C1, GABPB2, CFL1, ARF3, ATP6V1H, SMG7, NEIL2, MFF, PHF7, ZNF365, LMX1A, TATDN2, SEMA4C, ST3GAL1, RNF41, AKR1B1, UBTF, RTF1, DUSP14, RTCA, MYDGF, AP3M2, TCOF1, BSCL2, MPDZ, ELMOD1, TNRC18, SPSB1, ZFAND2B, CXCL2, PTPRK, RBFOX3, DNAAF10, NDUFS2, ZNF830, PINK1, AP4E1, CLP1, PTPN23, CDC20B, RBFOX1, HOXC13, TSLIG3A, SPATA6, VPS51, PTGR3, GSE1, TCEA1, DEDD2, ZNF438, LEP, PTK7, CD55, SF3B4, CEP95, TMEM14C, CDC73, CAMK2G, SCAF8, KLHL12, HARS2, ENTPD6, CDH2, STC2, TTL, MED4, TYW1B, TRAP1, DFFA, SMARCA2, SHH, FAHD2A, DEPDC5, FBXO36, NDUFA6, FGF18, P4HTM, ARHGAP10, TMEM175, CHRM3, MAF, HROB, SNAPC1, PRPSAP1, AASDHPPT, MRPS30, NSUN6, SPNS2, PIH1D1, FYTTD1, TUBB, SELENOK, GJA3, OAT, GBE1, NR1H3, PTCD2, TOR3A, SETD3, DNAJC14, DUSP5, COMMD5, CNPPD1, PTRH1, LRSAM1, SIK2, CIMIP6, SGMS1, FADD, HOXD9, POGZ, NAT10, OSBPL1A, NUP42, FANCC, PEX3, ACBD4, RNF123, METTL8, PRDM1, NRG2, VPS52, HIBADH, INO80E, NARS2, ZNF599, AFF1, PGCKA1, ZC2HC1C, NFIB, TPK1, USP14, NEU1, FAM53A, HNRNPR, CLK3, SLC17A5, TCAF2, RFT1, COL14A1, BMP3, SLC25A12, TIAM2, RPA2, SCO1, PARL, FBXO46, FOXP4, BUB1, UMPS, SMOC1, PSPH, C11orf71, NETO1, NUDT5, REEP1, MAP3K8, LZTFL1, MADCAM1, TTC39A, C1orf21, HOXA11, NDRG3, DCLRE1C, HES3, TNIP1, ZNF432, CCND2, VCAN, ONECUT2, PEX2, TENT5C, MLLT3, MTFP1, DCUN1D5, ZCWPW2, MIF4GD, GABRA1, MAP1LC3B, ZNF324B, COG6, METTL27, LRRN1, MRPL19, AGPAT5, TMEM11, ZNF77, NEMF, MED18, TAF11, ACP1, CHURC1-FNTB, IMP4, INO80D, TPPP3, RBM12, ACP6, MRPS18A, MIOS, NPR3, ATP5MF-PTCD1, CHRM2, CLUH, FBXW4, ERCC2, ATOSB, NR3C2, HOXD11, CCDC97, TTC32, DLX1, CCDC59, ALDH7A1, IGF2BP1, RPS6KB2, ZNF697, CRTC1, MAPKAPK2, RIMS2, KRT86, WNT3A, MINDY3, ERP29, ZSCAN18, RAB27A, CCNJ, ASB7, COPRS, ATP5MC1, FRYL, SPATS2, H2BC21, NAA38, NDUFS6, HOXA10, ABCA2, SDF2, TCF21, ADAM10, PSMB4, FOXC1, TCF7L2, MGAT1, RAF1, CD70, DEPTOR, PIP5K1B, MDH1B, PRKCA, TTLL1, AATF, CFAP298, NFYB, ARPP19, IGSF8, BLCAP, MNX1, ANKRD27, EN1, SGTA, ELAC2, SYT2, TOR1AIP1, ELK3, EYA2, VAPB, ZNF343, ZIC2, YTHDC2, TESK2, GATA3, HNRNPUL2, TCF7, MACROD2, ANKEF1, IGSF9B, POLR2H, SYS1, CD44, URB1, NFYA, ACTR2, NTRK2, SORT1, CALCOCO1, REV3L, TRIB1, KAT6B, RGCC, GOLIM4, RUNX1, TAF1A, MALSU1, GPR37, MAP3K5, TUBA1B, AP5S1, DUS3L, SLC44A2, NELFA, SERP1, GTF3A, DMAC2L, ZNF74, COA7, PPARGC1A, NUP85, INPP4B, FMNL3, CEP152, FHIP1A, TLNRD1, SF3A1, WNT11, MTERF1, MED12L, BYSL, TMEM237, HDAC5, FOXD4L1, BDNF, ADRA1A, PMS1, KDELR2, PI4KB, SLC10A7, L3MBTL2, DUSP6, SLC4A2, EEF1B2, SAYSD1, KLHL20, NRXN2, GATA6, CSNK1G2, LCMT2, MAGI2, DGKH, CPNE3, EMX1, TMEM17, OSBPL8, DACT1, WDR5, DNAJB4, GRK5, THTPA, MAT2B, GALK2, PDGFC, LIN37, PPP1R12B, EPHA6, RAB3C, DCK, PPT2, PFDN2, ZNF428, ISOC2, PCCB, VPS37D, SFMBT2, ZBTB18, DIS3L, PER2, PTTG1IP, TLX3, MOCOS, SMO, ERGIC3, SLC35A5, SLIRP, ELL3, ZNF264, DDX47, ELOC, CDC25C, FAM229B, DGCR6, JAK1, STX12, PRPSAP2, ADM, PCED1A, PAX6, CACYBP, CABLES2, PSMC3, DGCR6L, NCAN, PLK1, SSC5D, ALDOA, GNB1L, TGIF1, MANBA, HOOK1, PSENEN, TIFA, SLC25A29, GPR180, UCHL5, ARL14EP, TIGD6, VCPIP1, CENPE, RAP2A, FZD2, ABHD12, PTMA, ADCK2, KIFC3, SRRM4, VMA22, TTPA, PCDH8, ISLR2, RNF213, EEF2, OTX2, CDK5, GAPDHS, EID2B, SEC24D, SMARCD3, GUF1, SAP18, PHC1, MRPL24, H4C3, TUBGCP2, OLFM3, PIMREG, ORMDL1, WHR1, TBCA, BRD2, ADCYAP1R1, XPA, FARSB, CTNNB1, MDH1, IFFO1, TM9SF2, CLU, NOA1, TRIM27, GART, ETAA1, COA1, CDC50A, RALGPS1, FAT1, RALBP1, OAZ2, MRPL4, AKR1D1, HHIPL2, INPP5F, CDK5R2, TMEM131, FOXJ3, TLE4, MPC1, RIPK1, RBM14-RBM4, SLC35F1, ARHGAP20, KCNH8, MGAT3, NCKAP1, STXBP3, RNF170, CTBP1, PLEKHG1, ZDHHC20, AMZ2, ARL1, FTO, PIK3IP1, KCNC4, KLHDC8B, RIMBP2, KATNAL1, ZNF777, ATMIN, EIF4EBP2, ZHX3, GTF2H4, U2AF2, PRDM14, RBM34, TANK, SQSTM1, SPOCK2, C3orf18, CACNA1A, MPHOSPH10, KDM4C, GMDS, MYL11, LRRC8C, BCAP29, RPS13, AGTR1, PTRH2, CYP39A1, UBE2J2, CYB5R3, MPHOSPH9, SHC4, ABR, BLOC1S6, NOP9, EPM2AIP1, FBXO30, APC, KIF3B, SOX4, IFI27L1, LMTK3, SLC35E4, ZSCAN2, FREM2, RFX7, TOMM20L, EIF4G2, NEFL, BAZ1B, BTG3, GDF11, CADM1, DONSON, HEBP2, ZNF302, RNF31, PPAT, TRIP11, SRP54, CORO2B, TSPAN13, BTN2A1, FDX2, HMG20B, UBE2W, POLG, LYSMD3, CTXN1, DDX10, ABCD3, ADAMTS5, UGT8, MMUT, ZNF547, SBDS, DOHH, EIF2AK3, TCP11L2, PGR, SEC31A, CHD6, KIAA0825, VPS26C, C10orf71, SMURF2, SHF, H1-2, MISO1, ANKFY1, IQCK, LMO4, PSMB9, TBP, KLF12, TMEM132B, CYB5R4, FOXH1, RBM26, SIM1, ZNF284, ZNF347, SAMHD1, SYNM, ZNF84, ZW10, POGLUT3, DDX18, C1orf198, CZIB, ATF3, TSPAN5, PEX12, DCP1A, SYT11, NRBP2, SNRPB, BMF, KXD1, ZNF880, ZNF519, ADI1, SIPA1L1, ASCC1, SETD6, TMEM169, LEFTY1, ANO8, SRGAP3, STARD13, ATP11B, MDC1, SP2, METAP1, ANKRD52, DMAC2, CDH23, ZNF134, RSPO1, NR2E1, GLI2, PDIK1L, TFB2M, RIOK1, REEP5, ARRDC4, POLR2I, NBPF20, GPATCH4, SLK, PDGFRA, CYB5D1, RANBP10, RPN1, TXNDC9, BTBD10, RARS1, RFC3, NREP, UPF3A, PAOX, AZIN1, BLTP3A, ANKRD11, PYGL, ZNF317, FOXF1, SMIM29, PPP4C, SUCLA2, CLK4, AASDH, RNF220, NRG3, DDX21, NR1D1, LANCL2, ELOVL6, TTC7A, FAU, UBQLN4, MST1R, FZD8, YAP1, SERTAD3, WNT16, SLC38A9, VEZF1, PLEKHA2, AUTS2, GMPR, DNAI1, ZNF391, CNDP2, BTG1, GLIPR2, ANKRD54, ARL8A, NR4A2, AQP10, THRA, CLGN, WNT5A, ZSCAN12, DDIT4L, ZNF436, RET, WRNIP1, HDAC11, SCAND3, SCOC, ZNF322, TSPAN3, INVS, TSPEAR, CMTM4, GBX2, COX10, PPP1R1B, EDC3, PLEKHG2, TAX1BP1, STRADA, HNRNPU, ZNF14, TRANK1, GALNT7, OSGIN2, EEFSEC, CCDC183, ADSS2, GATA2, ADSL, RECQL, MYH10, FDFT1, ZNF385B, ZBED3, STK11, CELA3A, ALYREF, YDJC, AEBP2, TBX15, ZKSCAN8, TEX15, OXNAD1, TRAPPC11, RUNX2, MCF2L2, WARS2, C2CD4B, ZRANB3, PPP1R15B, ZNF598, DTNB, ARL6IP5, RPIA, PABPC1, S1PR1, MPHOSPH8, ZDHHC2, ADCY8, PM20D2, MRPS6, CA2, IFT74, OTUD4, UNC13A, TMEM222, POLG2, OCIAD1, SETD4, ITPRID2, PSMA1, IRF2, ATP5PD, GIT1, MEGF8, CLCN2, FGF2, AP3B1, MICALL1, UBXN7, PRDX2, MEX3C, TP53I13, TNFRSF21, YIPF5, RAD23B, FAM174B, NDUFA2, RUFY2, TRMT10C, ASB8, RIOK3, UBE2J1, ZWINT, ID4, SRRM1, TEF, NIT2, COPZ2, ZNF689, ZNF692, NEUROG2, CNTNAP2, SNX7, DPYD, SEMA7A, SCRN1, PRAC1, NLN, LCMT1, CLASP1, CASP8AP2, PLGRKT, FBRS, YEATS2, TBX5, RETREG3, DAW1, CNOT8, OSBPL5, RANBP1, CCND1, PMVK, CDK13, SLC26A5, TRMT9B, C9orf43, NOL11, JAG1, CCDC134, TMCC2, APPBP2, KLHL2, GNA13, IGF2BP3, DDX42, DYNLT2, EIF4E2, SLC16A7, PDE3A, ZNF142, AP2M1, SPRY1, VDAC1, CARMIL1, ADAMTS2, SF3B1, C2orf69, UBE2D3, DCLRE1B, IRF1, TRIM15, PAX2, HOXC9, UHRF2, MEF2D, TMC4, PPP2R5B, HMGA1, PPP2R3A, NDRG2, MOCS2, ERCC1, E2F6, PEX26, ATG101, RPLP0, LRRC1, SLC2A11, DNAJC28, MEGF9, CDH22, RPS5, MAD1L1, MYC, NOSIP, KANSL1L, ASB6, ALG9, FANCF, AK4, STRIP1, NHLH2, MIX23, EYA3, TOP1, TBCB, SCD, PSMB8, AOC1, PEX5, AFG2A, RBM12B, TUBG2, THADA, GPR26, UBE2B, UAP1, JUNB, MTCL3, LRRC75A, MPHOSPH6, RANBP3, SENP7
Column: 12920_2016_229_MOESM1_ESM.xlsx-SDMGs-Methylation_gene_name

Genes (1420): IDO1, ABCF2, PPP1R16A, LRRC27, TMEM184A, EIF4ENIF1, CACNA2D4, CIMIP2A, TCEAL3, CTNNBIP1, PICK1, REPS1, TSPYL2, CACNB1, ARL17B, MIS12, TJP3, TARS2, SARDH, ZNF195, KANK3, LIMS3, ASB9, TUBA4A, PRELID1, CLIC6, PPP6C, CKB, FEZ1, ZNF19, RUVBL2, SCEL, SLC20A1, LCK, SHROOM4, MTFR1, CCDC43, ADH6, RPS14, PEAK1, SPSB2, VPS52, LRTM1, CCN6, TADA3, KLC3, SETDB2, CHST3, PLGLB2, CD72, CD52, GPR160, CEP112, MICAL3, IQCN, TRPC1, DRC5, MMP15, CHMP2A, INTS11, RIMS3, ARTN, KCNF1, ANGPTL6, YIF1B, GARIN1A, UXT, ITPK1, HACL2, KRABD3, WDR62, TBL1X, DIPK1C, CDRT15L2, TAPBPL, TBC1D23, ZNG1A, MYO1F, PRKG1, DUSP1, SLC37A4, CNP, PPP3CA, NOX3, PTMS, PDE4D, PARD3B, JMJD6, SCT, IFNAR1, BTD, SQOR, TF, PPIL3, HLA-DPA1, UBE2NL, GFAP, CNDP1, PKP1, RNF146, CXCL14, CHMP4A, CLDN22, SST, FBXL15, PAQR6, MEIS2, SLC22A17, CSNK1G3, ALOXE3, EML3, COXFA4, CD99L2, FBXL19, ATP2B3, ATP5F1B, ZNF33B, RPS9, MRPL43, SERPIND1, NEFH, FCRL4, TPBG, TPP2, AGL, TIMP1, CER1, ABTB1, KIAA0586, SUPT3H, CCDC150, CXCR6, RASIP1, NDRG1, SYCP3, MYL12B, TMEM79, PSMD4, SPP1, SLC13A1, KRT72, APOM, PSMD13, CEP128, PMVK, CFDP1, DLL4, PGPEP1, DEFA4, ALDH3A1, APOD, NPHS1, RBMS1, FLVCR2, OMD, ATXN7L1, MCM8, PNPLA7, GAB2, CARMIL1, EVI2B, OLFM1, ARHGEF1, UBE2QL1, PRR14L, MID1IP1, CD74, SLC6A9, OLR1, HNRNPH3, DUSP5, B4GALT1, SSX5, OR4N4, KLHDC7A, PNMT, KIAA0040, JUN, EGFL7, KHDC1L, FGD3, ATP5IF1, ARMC3, UBASH3A, SNX3, TBC1D25, SYN2, OAS3, TPT1, TADA2A, TRMT61A, FBXO2, RPS15, CALM2, SH3GL2, IFT140, SYT3, PHLDA1, MRAP, TGM3, SCO2, ARSB, IL18BP, DMRT3, HSPA1A, NHLRC4, BAIAP3, ATP1B1, NFIX, B3GNT8, RBP1, AQP11, FTCD, KCNH6, PRNP, ASPNAT, KRT81, PLLP, PFDN2, CDKN1A, SORBS2, PDE4A, NPDC1, TOP3A, PGAM5, HCN4, FLT3, PEA15, LYSMD4, SYCE2, PLEKHB2, BCKDK, GOLGA7, PCP4, POMGNT1, SMYD5, RPS3, DNM2, PRCP, AHSA1, C22orf15, CCN1, GAA, DNAJA1, SPOP, MRPL52, LYPD1, CSNK1G2, TRIM72, DHRS7B, ATE1, GFRA2, PMCH, HMGB2, RPL36, COCH, MASTL, THOC5, TBCD, RGS7, NPAS1, CENPS-CORT, SLC15A3, C17orf107, ATPAF1, RGS4, DPEP3, CAMK2B, ARHGAP19, SIRT4, PLA2G4C, RAD51B, ZNF345, SPATA2L, TMEM125, SNTB2, PRDX2, PHB2, TNFRSF1B, RPL18, DIXDC1, RASGRP2, COX4I1, RHCG, SLC35F4, MRI1, SLC2A5, MAP4, PRKCG, ZPLD1, TLR4, ZNF174, MFAP1, RPL35, ASCC2, PKD1L2, TRAF4, DPP4, LINGO2, MUC13, TEDC2, HARS2, NPL, TUBB2A, PABIR3, NHP2, SCN4B, NEB, CA9, DNASE2B, CLPTM1, DERL3, PACRGL, STAT3, CD68, NAPA, OR13C4, GIPC1, C1QTNF12, HINT1, SEC23B, CARTPT, STK40, IL32, NUCLEOLIN, SIVA1, JTB, CALR, FOXH1, LDB3, PPIA, MTCH1, DNAAF1, RPRM, TAS2R5, DLEC1, KIF21A, LEF1, CDK12, HUWE1, GDF15, FOXN3, CLDN20, CYP2A6, INA, TSPAN16, ABCB8, HASPIN, CCL4, GZF1, FIMP1, RAB37, SLC32A1, TRPM7, TTYH1, GPX3, CREM, PCNA, FXYD7, ANGEL1, TCF24, KLHL25, CORO2B, ALDOC, MEF2C, ZNF385A, NUDT16, PFDN6, NPRL3, THADA, MTRFR, UACA, TCERG1, MS4A6A, METTL15, BICD1, CD86, RPH3A, ROBO1, LRRC26, NDUFS7, CITED2, LY6G6D, ACOX1, IGLL5, PPIL1, PM20D1, SLC3A1, ZSWIM9, CYTIP, ALG13, VEPH1, JUND, KNL1, THRA, F11, CACNA1F, ST14, KLHDC3, EXOSC3, TPH2, MYPOP, RNASE1, HSH2D, COX7C, RPL37A, NDRG2, C4orf36, GIMAP7, HNRNPM, COX8A, SNTG2, DDN, LAPTM4B, C1QTNF4, ACAP2, TXNDC11, SYK, AIF1L, ASB11, UCP2, PKD2L2, CIB2, DTNBP1, EGR1, CHN1, EHMT2, SPDYE3, BCAS1, PIN4, LIPF, SLC39A8, SYT1, TAFA4, PLAU, PKP4, DOCK7, CHRNE, ESRRA, CSNK2B, CLIP3, TBL1Y, GRIN3B, MYEOV, MYOCD, APOE, POLR2F, PRAMEF11, FAM89B, NDUFS4, ASB13, DDIT4, CR1L, COPS7A, NRSN2, NID1, CIZ1, MDH1, DST, AGRP, MED22, TCEAL5, NGEF, RBMXL1, MAP4K4, MRPL48, GNG13, ATPSCKMT, GMEB2, SNAPIN, ZEB2, NSF, LRRTM2, VSIG2, TMEM160, RPS6, HMG20B, EPO, COL20A1, PIGC, IKZF1, BBLN, ARID5B, HSPA6, CTNNA3, DLG2, NCDN, SMPD1, FOXD4L3, OLIG1, ALDH1A3, RBBP9, YWHAE, ATP5MC3, AK4, DEPDC4, BTG2, DSTN, PIGQ, CRYAB, FA2H, LBH, CDKN2A, DYNLT2, UTS2, ARHGAP36, TMPRSS2, CABP7, SPATA21, ITM2B, WWP2, BLOC1S1, LRRC8D, ATP6V0A1, LRRTM4, FAM3B, CDK15, C15orf62, ELN, FKBP4, TIMP4, LMNA, QDPR, AGBL1, CAPG, SLC35A4, MRGPRE, TMEM184B, RPL11, PMF1, PSMB3, IGFBP7, PHC3, PLP1, PGP, AFP, ZNF616, BCKDHB, PLK3, TM9SF1, CLU, CLPB, F8, FSCN1, GMPPB, ATP5F1C, ALDOA, TMSB10, DCP1B, ORC5, GPHA2, CALU, HEPN1, LY6H, ZNF133, CAMTA2, S100A13, ATP1B3, CKM, RASSF7, FN1, LRP3, NUP54, ELOVL1, SH3BGRL3, KRTAP5-2, OSGEP, HSPH1, ZDHHC21, ITGB6, KCNG1, GPR52, CDCA4, TEP1, CDX1, MAP1LC3A, PFN2, FNDC4, NECAB3, ACVR1B, ZACN, HCRTR1, PEBP1, SLCO5A1, FGL1, SCRT1, KCNJ1, BAG3, GPR161, TONSL, UBXN6, IFNA8, ANKRD9, RAB4B, RGS22, TUBB3, FOS, PCSK1, NPPA, SYP, RNH1, TRPC5, CALR3, GARIN5A, LGI3, HK3, ZNF512, C8orf58, SMYD4, MBP, CACYBP, COX10, AQP10, C18orf32, PIGG, ISYNA1, CCL13, FREM1, RC3H1, DCLK1, ATP5MK, FANK1, RAB7B, STAG3, PTCHD3, LSM7, SEC61G, SCAND1, OR10C1, MATR3, ACER1, WAS, ITGB2, DAZAP2, EVC, SNORC, NDUFAF3, ATP5F1A, OTOL1, OPA3, COX6C, ITPA, MYL6, BET1L, EDF1, PVALB, MGAT5B, PTTG1, SP1, TRIM37, TP53, UBA52, LMO3, SLC66A1, CDC42EP2, CAPRIN2, STMN3, TRPC4, STK3, SDCBP2, CDKL5, KIF1C, AGER, HLA-DQB1, NEU4, ZDHHC13, ZNF587, NR4A1, STMN2, STK25, F2RL1, HES4, HSPD1, SEMA7A, DGAT1, LMLN, FBXL6, CALM3, ATP13A2, STX1A, ACVRL1, C6orf136, JUNB, MAP6, MCM10, ARHGEF12, CPT1B, HS3ST3B1, SLC9A8, BBS9, CATSPERG, SAMD9L, FAM107A, ACIN1, RPLP0, KCNA5, DBNDD1, BTN3A2, TNFRSF6B, SNAP25, JPH2, ETFB, ZSCAN23, APP, DCUN1D2, FAM221B, RPL10, MRFAP1, GPRIN2, GGA2, OMG, NUDT22, PTGFR, NDUFB4, C3orf49, EVI2A, OVOL1, STAMBP, NPAS4, NNAT, PPP1R8, PRKCZ, H4C8, PIP5K1C, ABHD12, RGS2, SCN1B, DEPP1, TMSB4X, KIAA1328, SNX17, REEP5, CKS2, LRP2BP, PLCE1, KEL, MPST, INPP5F, MRPL15, PLCH1, NUDT3, CNIH4, APOL6, RBFOX3, LIMD2, CDC14A, STRADA, HYDIN, ALG14, SH3BGRL, PLGLB1, CSTPP1, KEAP1, GPR21, BAG6, HIPK2, ALPK3, NDUFB2, CCR2, GADD45G, TFG, FGF1, PEX5, PDE3A, C1orf159, MTCP1, FUS, FIGN, B3GALT1, NMRAL1, VSIR, ZNF189, RSPH9, TSLP, C19orf33, DYNC2I2, LMTK1, PPP1R15A, CLRN1, SERPINI1, SYNGR3, LANCL1, GTF3C3, PYDC1, FTL, MLF2, ALPL, CCL25, FRMPD2, CDC25A, SIRPB1, SUMO4, NFXL1, CASP1, OVOL3, NDUFA11, ARHGEF38, ANXA8L1, ADCY10, VN1R4, STIP1, ZNF24, SLC38A1, CD14, SPRR3, CHAC2, NCALD, POLR2L, SHISA6, SERPINH1, EDN3, DNALI1, BEX1, GABRA5, MED26, TMEM59L, GPRASP3, OSMR, TEKTIP1, GLA, KIR3DL1, FYB1, DRC2, MICAL2, NAGS, RTN3, SCN3B, SEC24C, SEC14L1, TPM2, ACYP1, MAFK, ZNF551, CACNA1G, ADAM28, RPL37, SLC22A25, DNAJC10, SP5, CYP7A1, CCK, PCDHA4, KATNAL1, SPCS1, GPR45, CLBA1, KCNMB1, GABARAPL2, CD63, SLC35G1, PPP2R1B, SYCE1, DRAP1, S100A1, IFITM2, CREB3L2, CTSD, PGAP2, ODF2, POLH, ATP1A1, GZMM, CABP1, FUT4, RBMS2, ECE2, ASTE1, PAIP2B, TTC21A, FNBP4, RSPH10B, PARVG, SNX12, DYNLL1, KLHL35, CD320, HIGD2A, RPL27, CITED1, TSPAN10, TCEAL2, TRIM4, LRAT, CLMN, U2AF1, CLIC5, RPL15, C11orf96, HNRNPA2B1, NPTX2, CFAP251, AP3S2, RNF187, CPLX2, IQUB, S100B, LIG3, SP140L, TSC22D1, EPHB6, C17orf100, ARC, ANGPTL2, CLDN11, TAF15, HSP90AA1, FEV, VPREB3, CTSF, CMC1, TBC1D8, MBD1, RGS6, NF1, CCDC50, KLHDC8B, EPC1, SNCG, NCOR2, HSPE1, VGF, SURF1, BAALC, SERBP1, MOBP, DLL3, HRAS, MAG, TSPAN18, FABP7, ARHGEF7, RTL8B, PTGDS, ARHGAP1, ANGPTL4, FOXO4, NUCKS1, C12orf42, SH3GLB2, DNAJB1, PRSS36, ABCC4, ZNF358, HES6, ZFX, PURA, PLEKHB1, KCNJ13, TRPV1, GHRH, DPP3, RPLP1, AGFG1, GOT1, RIOX2, TCEAL4, CCDC63, ITM2C, HSPB1, SEZ6L2, POU6F1, ARNT, CHGA, DENND1B, FZD9, HPCAL1, FUZ, PTPRN, RPL8, GIPC3, CYTH2, ARHGAP9, DENND3, H3C15, TMT1B, RPS8, DNAH2, PLD1, KCND1, CCNI, MGRN1, MT3, TAF6L, SURF2, PDZD9, SKA1, BTLA, FCGR3B, THTPA, ARGLU1, RAX2, RPS16, NUDC, C10orf105, CYLD, ATP2B2, GNAL, CLDN7, S100A2, PGC, NFKBIZ, NR6A1, UGP2, PRKCH, NDUFB11, UBB, SLC38A8, SERINC4, POTEJ, SLC33A2, NDUFA5, RALGDS, KCNQ4, ANP32B, SCAMP5, DNM1, RABGGTA, MDH1B, ANKDD1B, GPN3, PSMA5, SCIN, RAB40C, AXIN2, NSA2, PLD3, PSMC3IP, LRRC53, SLC39A5, SLC25A5, SLC2A13, ZNF200, NDUFA1, MSMP, HFE, H4C2, ATP1A3, SLC39A13, TTC9B, NFATC4, G0S2, PHLDA2, TRAF1, BMPR1B, FAM107B, DOCK5, FBXO9, ARAF, CDK16, LRATD1, STIM2, SPARCL1, GSG1, SOCS7, TMEM121, PDE4B, MPPE1, NOS1, GNGT2, VRK2, GLIPR1L1, TSR2, PURB, FGD2, POLR1F, RNF2, MYBPC2, UBC, EFTUD2, F7, GP1BB, MCOLN2, FCGR3A, CDRT15, CYP4B1, H2AZ1, LAPTM5, EPHB2, UQCRFS1, SPNS1, GLUL, REEP2, DHRS7, SLC5A2, PPP2R5D, SNN, TLR10, GRTP1, BAIAP2, UBIAD1, ALG3, MYO1C, PBXIP1, AKAP12, CAPN12, URGCP-MRPS24, FAM217A, LTA4H, IFNA1, TPM3, NAGLU, REEP3, UBL7, IFNA13, SERPINA1, CD22, TSSK1B, PTPRU, GRINA, ALDH1L1, SLC16A3, SLC30A6, ARSA, TMEM134, VPS37A, LYG1, PTPDC1, DMAC2, NDUFC1, DYNLRB1, MYOZ1, EXTL2, ASMTL, COX7A2, SLC5A11, SNX15, NPTX1, DRD2, ATP5F1D, ZYX, ALDH1A2, PCSK1N, KIF26A, SRP9, PRKACA, HHIPL1, CNGB3, GBGT1, FBN3, ZNF844, DNAJA4, CPLX1, C1orf122, LSM4, PLEKHG3, GRP, FAU, RAB1B, TRMT112, MT2A, DUSP19, KDM3A, ATF3, PNMA5, TAFA3, NPBWR2, LNP1, YIPF6, FXYD1, B3GNT2, UQCRH, CCDC152, NES, ZNF71, PPT1, SNX21, CDH26, SCGB3A2, CDNF, INVS, FASTKD4, MRNIP, SLC22A9, SNCA, OR11H12, NDUFAB1, RBL2, TAGLN, FOSB, WNT9A, NCKIPSD, PARD6A, HHIP, LSP1, BLCAP, KCNIP3, SERF2, BARD1, PDLIM7, GRN, RNF24, RCAN2, YWHAH, FIBCD1, GJC2, ENC1, PFKM, FAM209B, HOXB7, RBM47, PYCARD, KIFC2, ACTA2, CCDC121, GRM1, PTGS2, APTX, PSMD5, DMD, ANKRD46, DNPEP, CLTC, MKNK2, F8A1, GAD1, IFT27, VWA5B2, SLC25A14, MAP1LC3B, HSP90AB1, CACNG7, BMP1, GLS, SNRPD3, CAPN1, USP3, ZBED8L, EED, CCDC102B, PRDM11, SAPCD1, SOX6, HLA-DRA, SLC25A11, INTS4, GNG12, GAS2, RASD2, HAS3, ATP6V1B2, MFSD11, WDR20, SOD1, SULT1A2, HAPLN4, MRPL54, SLC39A2, SYT2, PLAC8, CD93, BMP4, DAPL1, HTATIP2, SBSN, PRDX5, C1QL3, PSMD8, PKIB, TSPAN15, NRXN1, C5orf47, GRAPL, ESRP1, SPR, MAFB, RPS21, MMAB, EEF1D, KCTD4, ANXA6, ANKRD65, TREX1, APEX1, PRR15, TGFB3, PSG2, OXA1L, CCDC80, CNEP1R1, IGFL2, CEACAM3, TOMM20L, KLRG2, TNXB, TFAP2A, NDRG3, GABRD, ITPRID2, HSPB2, DCTN4, GABRG3, IRF6, SLC30A7, RNF26, VAMP5, PRSS56, KLC2, ADPRHL1, PDCD10, GNG3, LEMD1, INF2, KCNK15, ZNF620, ACAT2, RPS27A, VAMP1, CCZ1B, MBD3L1, TBXA2R, SRP19, MAGED2, IFITM3, HR, TPGS2, POLR3B, RPL3, EIF1B, SMG9, ZNF589, CHRM2, TP53INP2, OC90, GDF1, ALKBH2, ACSS1, TECR, PLB1, COX5A, TMEM114, GAP43, NEFL, CMPK2, TLCD5, DYRK1B, MPDU1, MADD, TNFRSF10B, KLK15, KCNAB2, ZNF660, STARD6, ASCL5, SIN3A, ASGR2, PPM1N, MMEL1, PHYH, TTLL5, GPT, ZFPL1, PLCB3, DYNC1LI2, UBE2L3, LRRC70, TUBB8, KIF5B, NDUFS5, RAB20, DNAL4, PRKAB1, FAM9B, CYSLTR1, FOXA1, CHID1, ZNF148, EML2, CCDC74A, OTOP2, SHKBP1, FMO5, KCND3, NUB1, ITPR2, DLK1, NUDT6, CLDN8, CAMK1, TUBB2B, EGR4, ENPP1, PDSS1, C9orf50, SIK1, CBY3, ETV6, TNNT1, NPTXR, SLC25A3, DNAJB2, SNAPC2, RARA, ATP5ME, RTN4R, IGSF6, TPSG1, TCOF1, LINGO1, TMEM244, PRSS8, IHO1, ZNF181, RPS5, F2RL2, C1orf167, MAP6D1, NRGN, CLDND1, LAG3, SH3TC2, CDC20B, PARD3, TBC1D26, PIGU, METRN, PTPRC, C8orf33, PIGH, GAB1, SNURF
Column: 12920_2016_229_MOESM1_ESM.xlsx-SCZCGs-Gene_official_symbol

Genes (126): SNCG, MEF2C, YWHAH, FOSB, DPP4, HCN4, PPIA, HNRNPA2B1, LTA4H, APOD, PDE4B, GADD45G, APP, SPR, NCOR2, PHLDA2, FOS, GRN, GLUL, NRXN1, CDKN2A, FEV, RGS4, ARGLU1, SEC24C, BMPR1B, CDNF, OPA3, CHRM2, VGF, IGFBP7, JUND, SNCA, CARTPT, EHMT2, GAD1, GABRA5, MPPE1, KIAA0040, RHCG, REEP5, PDSS1, HSPA1A, PLP1, GAP43, GNAL, ITGB2, TPH2, SOD1, ATP6V0A1, ATP1A3, NFIX, IDO1, NPPA, SLC35F4, PTGDS, ARTN, S100B, SURF1, HFE, GRM1, QDPR, IFNAR1, RASIP1, PDE4D, ARC, ADH6, CALM2, NDUFAB1, FTL, TNFRSF1B, SERPINA1, ARSA, STAT3, TP53, ZEB2, CTSF, PDE4A, GOT1, HINT1, FN1, FLT3, DUSP1, ATF3, DNASE2B, HLA-DRA, NOS1, RPS6, EGR1, CHN1, NEFL, TLR4, GFAP, CPLX2, PGP, TF, DTNBP1, PMCH, YWHAE, ATP1A1, MMAB, MT2A, PURB, APOE, PVALB, GABRG3, DLG2, PLCE1, SST, AXIN2, DNAJB1, SNAP25, PRKCH, ATP6V1B2, LEF1, DRD2, HCRTR1, HES6, FABP7, JUN, TBC1D25, PTGS2, DCLK1, CCK, CAMK2B, CPLX1
Column: 12920_2016_229_MOESM3_ESM.xlsx-1625_SCZCGs_to_psygenet-Gene_official_symbol

Genes (42): TBCA, ADRA1A, POU3F2, NCAN, WNT7A, GGH, MLLT3, AP1AR, GRK5, NRP1, OAZ2, FTO, GNAS, KCND2, ITPR1, RNF123, HDAC4, TOP2B, REEP5, AUTS2, GNB1, TIFA, LRPPRC, XBP1, NTNG2, GNB1L, CCND2, IGFBP2, MAD2L1, NDUFV1, BUB1, MANBA, AKAP10, HDAC5, FZD2, NR3C2, NEUROG2, SLC17A5, TLE4, PRKCB, EYA2, RNF41
Column: 12920_2016_229_MOESM3_ESM.xlsx-688_SDMGs_to_psygenet-Gene_official_symbol

Paper: PMC5260790
